Paper: PMC11583243
Gene lists read by software from the paper's tables and supplementary files (Rummagene). Names were converted to human gene symbols, whatever the organism studied; row order is not kept.

Column: v1.xml-Table_3-Long_RNA_Transcripts
Genes (9): ALPG, CD300LG, CRABP1, CSMD1, OPRK1, RAB6B, SCUBE2, TM4SF5, TPPP3
